Paper: PMC5887546
Gene lists read by software from the paper's tables and supplementary files (Rummagene). Names were converted to human gene symbols, whatever the organism studied; row order is not kept.

Column: EMMM-10-e7918-s004.xlsx-Final_Table-gene_names
Caption: and to identify 18 tyrosine‐phosphorylated peptides from 14 unique proteins common to all experiments (**Dataset EV2**)  Dataset EV2  Click here for additional data file
Genes (10): SHB, BCR, DCBLD2, TNS3, ITSN2, PRKCD, DDR1, FRK, CRK, PKP4

Column: EMMM-10-e7918-s004.xlsx-Commons_Exp_1_2_3-gene_names
Caption: and to identify 18 tyrosine‐phosphorylated peptides from 14 unique proteins common to all experiments (**Dataset EV2**)  Dataset EV2  Click here for additional data file
Genes (14): PRKCD, PEAK1, DLG3, TNS3, CRK, MAGI1, BCR, DCBLD2, PKP4, RIN1, SHB, ITSN2, FRK, DDR1

Column: EMMM-10-e7918-s004.xlsx-Combination_Exp_1_2_3-gene_names
Caption: and to identify 18 tyrosine‐phosphorylated peptides from 14 unique proteins common to all experiments (**Dataset EV2**)  Dataset EV2  Click here for additional data file
Genes (123): CDH1, HSP90AB1, PALS1, FRK, DDR1, ACTA2, ITSN2, RIN1, CTNND1, YES1, EPHA2, CD46, SPTBN1, PPP1CA, SHC4, TJP2, EPHB2, ITGB4, STAM2, S100A11, CAVIN1, LCP1, NKD1, TUBB, ERBB3, PKP2, CDK5, PIK3R1, EPHA3, LYN, SLC1A5, NAXD, ERBIN, VTA1, HCK, INPP5D, EFNB2, MYH9, NCK2, BCR, ARHGEF5, TUBA1C, SLC38A2, AXL, ABLIM1, EPHA1, CTNNB1, PEAK1, PSMC1, TCF20, ALDOA, ATP8B1, TPI1, MPZL1, DOCK4, LSR, ACTC1, GNMT, DCBLD2, KRT19, SIT1, PDCD6IP, MRPL58, SRSF3, FYN, ACTB, POF1B, TNS3, ATP1A1, SYK, CD2AP, LASP1, SHF, SMC1A, PAPSS2, CDK1, DSP, ATIC, WAS, ACTN1, RAN, PKP3, PRKCD, DLG3, KIAA1217, CTNNA1, TNK2, DCBLD1, GAPDH, CTTN, GMDS, GPRC5A, SHB, PTPRA, SDCBP, CDCP1, PTK2, MAGI1, AFAP1L2, EIF3L, ALAD, LPP, HNRNPA3, INPPL1, LMO7, LCK, TYK2, PI4KA, PKP4, DBI, CRK, PFN1, NEDD9, ARHGAP12, PLEKHB1, PTPRK, CRKL, PTPRE, MAPK7, MINK1, PTPN11, CLTC, FBP1

Column: EMMM-10-e7918-s004.xlsx-data_Exp_2_Exp_3-gene_names
Caption: and to identify 18 tyrosine‐phosphorylated peptides from 14 unique proteins common to all experiments (**Dataset EV2**)  Dataset EV2  Click here for additional data file
Genes (260): HGS, ITGB1, CTNNB1, CRK, FAM20B, CLTC, DLG3, SDC4, ESYT1, NKD1, WASL, ARHGAP35, MAPK7, JUP, RDX, MSN, PAPSS2, CPS1, INPP5D, CAVIN1, SH2D3C, DCBLD1, MAPK3, ACTG1, KRT19, PGAM1, SYK, EPHA2, BCS1L, HCLS1, MYH1, ANK3, MET, TNK2, LDLR, G6PD, SHF, PIK3R2, VTA1, TNK1, GNMT, TPI1, MYH9, MAPK12, ARHGAP42, PGAM4, DYRK4, S100A10, SEC13, DBI, ARRB2, KDR, ABL2, DSC3, GDI2, GPRC5A, GAB1, NCK2, CACYBP, GLUD2, SPTBN1, PTTG1IP, MAGI1, KRT8, AHNAK, ARHGAP12, LIME1, TLN1, MAPK9, ACTR10, GSK3B, EPHB2, MAPK13, PTK2, STAT3, HNRNPA2B1, CPNE3, IQGAP1, GMDS, SPTAN1, POF1B, COBL, MYBPC1, NEDD9, ITSN2, RIN1, PFN1, SHC1, PKP3, CRKL, NOA1, PLEKHA6, TARS1, PCBD1, ALDOA, SKAP2, NECTIN2, PTPRE, ACTB, VIM, ANXA2, LSR, PDCD6IP, DDX3Y, EPHA3, ERBB3, HNRNPA1, FRK, FRMPD4, PI4KA, SLC38A2, SHC4, RPS13, CALM1, CDK5, MAPK14, PTPN11, HIPK3, ARPC3, SLC25A5, VCL, LAT2, NAXD, AFAP1L2, CLDN2, CKMT2, ANXA5, PALS1, F11R, IGF1R, CILK1, DYRK1A, DLGAP4, NIPSNAP1, TCP1, FYN, DLG1, FBP1, PXN, ERBIN, BCR, TNS2, VASP, TTYH2, TAGLN3, ELMO2, SRL, LMO7, COPA, PIK3R1, DDR1, KIAA1217, ACTN1, AHCY, SLC1A5, PTPRA, PRP4K, SDCBP, AXL, EPHB6, DSP, CDCP1, YES1, PKP4, SHB, CNN3, LYN, MAPK1, LCK, EPHB4, HSP90AB1, CD46, FLNB, TJP2, DCBLD2, PRAG1, MPZL1, HBA1, RPS10, EPHA1, MRPL58, CFL1, SND1, CTNND1, ITGB4, HIPK2, LASP1, TAGLN2, CKM, PGM1, INPPL1, SRSF7, ATP8B1, EFNB2, MINK1, STAT5B, ENO1, PEAK1, ATP1A1, HCK, CDV3, MYH2, CASQ1, ARHGAP21, CA2, ATIC, SRSF3, FAT1, PRKCD, PTPN1, CDK1, NCK1, TNS1, LDHA, NHLRC2, AFDN, PPP1CA, RAN, CASKIN2, MTMR10, ZDHHC5, TOP1, EPS8, PTPN6, FDXACB1, PTK2B, CTTN, BCAR1, SNRNP70, SEMA6D, VPS16, ERRFI1, CYP2A7, ACTR3, DENND2B, CDH1, WDR18, LCP1, GOT2, SERINC5, TYK2, DDX3X, C11orf52, POTEE, ADAM9, TPM1, RPS27L, WAS, PDHA2, ALAD, ACTN4, PKP2, TCF20, PARD3, CXADR, EPHA4, ROBO1, TNS3, SLC25A6, TAMALIN

Column: EMMM-10-e7918-s004.xlsx-data_Exp_1-gene_names
Caption: and to identify 18 tyrosine‐phosphorylated peptides from 14 unique proteins common to all experiments (**Dataset EV2**)  Dataset EV2  Click here for additional data file
Genes (240): ACTA2, HNRNPA2B1, TUBB, MAPK7, RAN, NEDD9, MAPK3, ALDOA, SHC4, CDK11B, ARHGAP35, JUP, HNRNPD, IQCB1, PGM1, FRK, DOCK4, EPHA3, ROBO1, ESYT1, TYK2, PGAM1, SDCBP, AHNAK, AHCY, FYN, TBL2, FLT4, ABLIM1, MAGI3, PTK2B, HGS, INPP5D, LCP1, EMG1, TTYH2, CLTC, VIM, G6PD, INPPL1, PIK3R2, PTK2, GSK3A, YES1, CLDN2, ELMO1, LSR, EPS8, SKAP2, WASL, CPS1, ITSN2, PPP1CA, CTNNA1, SLC38A2, PTPRE, DLG3, AFAP1L2, ERRFI1, ELMO2, PKP3, CALM2, TUBA1C, LYN, BHMT, WDR1, SNRNP70, TLN1, CDK3, PTPRA, TPI1, CATSPERG, GAB1, S100A10, DDR1, GNMT, MET, CDH1, PRP4K, DYRK1A, ERBIN, ANXA5, SLC25A5, SPTBN1, LMO7, HCK, SMC1A, H2BC18, ATIC, STAT3, FLNB, SHB, GLUL, NCK1, PTTG1IP, PEAK1, BCAR1, GMDS, CAVIN1, CDK1, ALAD, STAM2, EPHB4, GAPDH, ABL2, ARHGAP12, MAGI1, HIPK2, TNS2, KRT19, COPA, NKD1, BCR, MTMR10, VCL, TEC, MAPK14, WAS, CD46, SIT1, COBL, DBI, DSC3, DSP, HNRNPA3, GPRC5A, NIPSNAP1, HNRNPA1, ARHGEF5, CFL1, RPL15, CA2, CASKIN2, CDCP1, SLC1A5, PIK3R1, ACSL5, NCK2, ATP5F1A, SHC1, ARAF, ATP1A1, DDX17, IRS2, ACTC1, RPS27L, NHLRC2, CYB5A, PDCD6IP, MPZL1, PKP2, TLN2, PRKCD, TNS3, ABL1, LIME1, STAT5B, GOT2, FER, PTBP1, MAPK9, PRAG1, CPNE3, CD2AP, HOGA1, ACTB, CILK1, VAC14, VAV1, PALS1, PSMC1, MRPL58, RIN1, EPHB2, DENND2B, HCLS1, DDX3Y, MYH9, PAPSS2, SRSF3, IQGAP1, HSP90AB1, RPLP0, LCK, HNRNPK, CTNNB1, CRK, PXN, EFNB2, DYRK4, CXADR, ARHGAP42, NAXD, TNK1, DCBLD2, CDK5, HBA1, FAM20B, SYK, EPHA1, CTNND1, PLEKHA5, PTPRK, VTA1, PARD3, EPHA2, TARS1, SND1, HIPK3, TJP2, ACTN1, DLG1, EIF3L, TNK2, BDH1, SH2D3C, LPP, ASS1, RPS10, CTTN, CRKL, SPTAN1, PTPN11, AXL, PLEKHA6, PFN1, MAPK1, KIAA1217, S100A11, ITGB4, FBP1, F11R, PLEKHA7, PC, SRRM1, C11orf52, PLEKHB1, VASP, PGAM2, PKP4

Column: EMMM-10-e7918-s003.xlsx-Final_Table-gene_names
Caption: two independent biological experiments and found 105 common tyrosine‐phosphorylated peptides from 83 unique proteins (**Dataset EV1**)  Dataset EV1  Click here for additional data file
Genes (7): BCR, SHB, ABL1, CRKL, CRK, PEAK1, DDR1

Column: EMMM-10-e7918-s003.xlsx-Commons_Exp_1_2-gene_names
Caption: two independent biological experiments and found 105 common tyrosine‐phosphorylated peptides from 83 unique proteins (**Dataset EV1**)  Dataset EV1  Click here for additional data file
Genes (80): ITSN2, TYK2, PKP4, PEAK1, SF3A3, PDLIM5, SYK, PKP3, RIN1, FYN, PTPN11, CTTN, MAPK1, TJP1, PTK2, CFL1, PLEKHA6, TRIP6, F11R, CDK5, BYSL, STAT3, ARHGAP5, DCBLD2, ZNF598, LDLR, C9orf78, ENO3, PXN, WASL, ACTR10, DDR1, SHB, HSPA1B, PRAG1, HSP90AB1, CAV1, GAREM1, ARHGAP12, CRKL, CAVIN1, EPHA2, BCAR1, GSK3B, PIK3R2, CDV3, LYN, PTPRA, HNRNPA0, ITGB1, CRIP2, G6PD, CDH3, PRKD2, SACK1F, INCENP, USP25, ANKS1A, MKI67, EGFR, CRK, ABL1, PHPT1, CTNND1, LDHA, ATP1A1, LASP1, EEF1A2, BCR, FER, PRKCD, TBCB, DOK1, EPHB4, ZNF326, PGAM1, SERBP1, TJP2, CDK1, TNK2

Column: EMMM-10-e7918-s003.xlsx-Combined_Exp_1_Exp_2-gene_names
Caption: two independent biological experiments and found 105 common tyrosine‐phosphorylated peptides from 83 unique proteins (**Dataset EV1**)  Dataset EV1  Click here for additional data file
Genes (260): PACS1, CAPG, GOLGA5, HSP90AB1, GPRC5A, MKI67, PRKD2, PHPT1, FXR1, RIN1, EEF1A2, TJP2, LSR, CRK, FER, BYSL, CDH3, CAVIN1, TUBB, HSPA1B, PXN, ENO3, RPLP0, SLC38A2, ITGA3, EIF3A, DNAJA1, CCDC50, TPX2, ABL1, PLCG2, HNRNPA1, EPB41L2, PDIA4, PTPN11, CDH1, ELAVL1, ITSN2, ZC3H7B, ARHGAP12, ARAF, MAP1B, WASL, F11R, CAPS2, NAT10, ZNF185, PAICS, JUP, RPS10, DYRK1A, PKP4, CTNND1, HNRNPL, EFNB2, PTPRA, KAZN, TRIP6, MAP4, INPPL1, NAXD, KIRREL1, RBM17, CRIP2, PEAK1, SRCIN1, CXADR, INCENP, DOK1, DHX36, CMBL, SRSF2, EPS8, DCBLD2, SLC28A3, KRT19, RBM14, PGAM1, PIK3R2, HIPK1, ABL2, H4C1, DCBLD1, VCL, ATXN2, DSP, PTPN6, ARHGAP5, LASP1, ITGB1, CDK5, ZNF598, HSPA4, ZNF44, MYH9, DLG3, THRAP3, ARHGDIA, CFAP97, PLEKHA6, VANGL1, NCKIPSD, HIPK2, TUBA1A, RPL15, CBL, ARL11, GAREM1, TUFM, ZNF207, CDK1, SERBP1, TCP1, PRKCD, CAV1, PSMA2, MIER1, TRIM28, MST1R, DOCK1, ITGB4, LDHA, GPRC5C, PRP4K, LYN, ATP1A1, PARM1, SLC16A1, RPL30, TES, FAT1, ACAP2, PLEC, STAT3, TBCB, ERBIN, DDR1, PARD3, MAPK14, SND1, ANKS1A, EPHB2, ELMO2, DDX39B, POLD1, LPP, USP25, CTNNA1, EMD, PDLIM5, TYK2, TUBB4B, HSPA6, CRKL, SNRNP70, ARHGEF10L, DNAJB4, MAPK3, WIPF2, S100A14, ACLY, SIGIRR, DDX3X, HSP90AA1, TKT, REPS1, SRSF6, SDC3, UBA1, BAG3, WDR1, TFRC, PKP3, CASKIN2, NUMA1, TJP1, ADAMTS14, TOP1, HNRNPH2, MET, RPL3, MAGI1, CFL1, PRPF31, BCAR1, CDK2, PAG1, NCK1, RBM12B, MPZL1, TBC1D5, GSK3B, C1orf52, ABI1, BCLAF1, PTK2, CTNNB1, SYK, CTTN, EPHA2, ZNF326, CDV3, ILF3, SHTN1, DBNL, BCR, HGS, TUBA3E, CREBBP, SHC1, SACK1F, RPL18A, LDLR, CHD1, HBS1L, NCK2, C9orf78, MATR3, SHB, PRAG1, RAB1B, EPHB4, NOSIP, CALM1, ABLIM1, HNRNPA2B1, GAB1, VASP, FYN, LCK, POTEE, MAPK1, TNK2, HNRNPR, SCARB1, OTUD4, RPS16, ZNF706, FRK, HIPK3, ANTXR2, HNRNPA0, MYO1E, CDCP1, ERRFI1, G6PD, SF3A3, AFDN, DLG1, KIAA1217, DDX17, ARHGAP35, ARHGAP42, EGFR, FLNB, ACTR10, ACTG1, SLC7A6, DSC2, ENO1

Column: EMMM-10-e7918-s003.xlsx-Data_Exp_2-gene_names
Caption: two independent biological experiments and found 105 common tyrosine‐phosphorylated peptides from 83 unique proteins (**Dataset EV1**)  Dataset EV1  Click here for additional data file
Genes (273): DNMT1, OGFR, DKC1, TMX1, FRK, INCENP, PIK3AP1, PDIA4, CCDC86, TCEA1, TKT, F11R, SNRNP70, PRKD2, TRIM28, DCBLD2, RPS3, PPAN, JPT1, RBM25, G6PD, PALLD, ACLY, RBM12B, C9orf78, CAPZB, OVGP1, CRK, HSPA5, DNAJA1, TBCB, LMNA, MSN, NAXD, MKI67, HNRNPU, SRSF1, CDK2, DDX3X, ZNF207, STAT3, MAP2K2, SND1, NCKIPSD, POTEE, HNRNPD, COP1, RPS16, PRP4K, TJP1, RAB1B, RPL3, RSF1, TPX2, PLCG2, ARK2N, TJP2, PRPF31, FYN, HSPA1B, CDK1, LDHA, NCK1, EIF3C, H1-4, SPTBN1, VCL, CREBBP, RPSA2, DDR1, AGTPBP1, HNRNPA0, NUCKS1, KRT19, FER, RPL15, PIK3R2, GOLGA5, PGAM1, STMN1, NAT10, CTTN, USP25, ZNF598, CLSTN2, CTNND1, ATXN2L, MIER1, BAZ1B, HNRNPUL2, HNRNPA1, ENO2, AKAP12, PSMA2, TNK2, SHC1, HMGA1, BCR, FASN, KRT15, RAD23B, ANXA1, DDX21, EEF1A2, SF3A3, ARHGAP12, PHPT1, RPLP0, DCAF8, RALY, MAPK1, CANX, CCDC50, WASL, PDLIM5, LASP1, ARHGAP5, EIF4G3, ABL1, SERBP1, CASKIN2, G3BP1, DYRK1A, SRCIN1, ATP1A1, UBA1, CAVIN1, LIMD2, NOP58, ILF3, HSP90AB1, HSP90AA1, LDLR, ATXN1, MYH9, HIPK1, PTPN11, TPD52L2, AFAP1L2, CRKL, MARCKSL1, PRAG1, SCARB1, BCAR1, BYSL, PEAK1, LYN, MAPK3, NUMA1, RIN1, CDK5, HBS1L, SSB, ACTG1, NUCLEOLIN, TUFM, PKP3, NACC1, MCM2, HSPB1, CDV3, KLF3, PSMD2, POTEI, SRRM1, EGFR, ARL11, CTNNA1, INTS13, EIF4G1, SAMD1, WDR1, MAGI1, HGS, SHB, GSK3B, GPCPD1, PRKCD, GAREM1, PXN, RBM39, EPHB4, HIPK3, SACK1F, ZC3H7B, TCP1, ARHGAP42, RBM14, TFRC, MPZL1, NCK2, SYK, NOP2, CDH1, IRF2BPL, GPRC5C, TRIP6, CARHSP1, MARCKS, HSPA6, NSUN2, SRRM2, PTPRA, YAP1, DLG3, PACS1, ANKS1A, TUBA1A, TYK2, ENO3, PLEKHA6, ACTR10, AP3D1, ZRANB2, CAPS2, ZNF44, CTNNB1, JARID2, HSPA4, DLG1, GIT1, ARHGAP35, COL17A1, MYBBP1A, SH2D3A, DMWD, KIF21B, CCNK, ADAMTS14, SEC61B, ZNF326, LRBA, ITGB1, BCLAF1, TOM1L2, LRWD1, SLC38A2, LCK, MAPK14, CACNA1C, CRIP2, PGRMC1, CDH3, TCOF1, EIF5B, CAV1, LIMA1, HDGF, MYH15, CFL1, RPS10, MAP4, PTK2, PARD3, RSL1D1, CHD1, THRAP3, PKP4, KCTD10, PTGES3, DSCAM, EEF1D, EIF3A, PGM1, ANKRD36C, RCC1, ITSN2, ABCF1, TUBB4B, EPHA2, RBM17, RASGRP1, DOK1

Column: EMMM-10-e7918-s003.xlsx-Data_Exp_1-gene_names
Caption: two independent biological experiments and found 105 common tyrosine‐phosphorylated peptides from 83 unique proteins (**Dataset EV1**)  Dataset EV1  Click here for additional data file
Genes (377): LPP, PRKCD, TUBB, HSP90AB1, HNRNPA0, MUC16, LSM14A, CASKIN2, TMPO, CDC42BPB, CDV3, POLD1, CTNND1, EPS8, GFPT1, DYRK1A, CRK, PTPN11, RB1CC1, SZRD1, F11R, STMN1, IRF2BP2, CDH3, GAB1, PPAN, CFAP97, NOSIP, SLC28A3, ZNF706, EMD, NDRG1, DDX21, GPRC5A, ZNF326, ACAP2, THRAP3, STAT3, BCAR1, PKN2, EEF1D, PIK3R2, ACTR10, TJP1, LMNA, TUBB4B, NUCLEOLIN, SUMO1, PSMD2, DNM1L, ZNF598, DSTN, WDR70, PNN, HSPB1, ACIN1, MAPK1IP1L, HNRNPUL2, HMGA1, FMO3, NSUN2, SRSF2, ITPRID2, C9orf78, H1-4, CFL1, DLG3, SDC3, PARD3, PEAK1, NUCKS1, LYN, CCDC50, DSG2, EIF5B, CRKL, ARK2N, SACK1F, PCBP2, HGS, NOP2, SH2D3A, BYSL, DSC2, NUMA1, TPD52L2, ATXN2, LARP7, PCM1, RPL18A, TJP2, TMX1, SRSF1, SNRNP70, STAM2, PDCD6IP, DNAJC5, ABL2, CTTN, RFFL, EEF1A2, DBNL, PGAM1, VANGL1, YBX1, HNRNPH2, SRRM2, EPHB2, CDCP1, WDR77, AKAP12, PARM1, LASP1, SYK, NCOA5, USP6NL, ITSN2, PRAG1, TCP1, CDH1, IGF1R, ALKBH5, HNRNPU, RPL14, PDS5B, HSPH1, TRIP6, SSB, TUBA3E, TOM1L2, REPS1, HSP90AA1, DHX9, LDLR, TPI1, CEP170B, CCDC86, DOCK1, CRIP2, MCM2, RBM14, LDHA, SRSF6, SHTN1, G3BP1, EBAG9, EIF3C, RBM15, OGFR, MRPS28, PTPN6, WIPF2, ARAF, ATM, RBM25, DIDO1, ZNF185, SMC4, PKP3, ILF3, HSPA1B, EPHB4, DCBLD1, TBC1D5, RIN1, DCBLD2, EPHA2, PYM1, HIPK2, EIF2A, PKP4, SLC7A6, SLC38A2, EPRS1, PRP4K, PDLIM1, MKI67, MAP1B, CCNL1, SHB, ABLIM1, OTUD4, CBL, JUP, SH2D4A, USO1, SERBP1, KRT18, ERBIN, FAT1, PGM1, BAG6, AFDN, MAPK14, CHAF1B, USP10, TES, ZC3HC1, EFNB2, CAVIN1, BCLAF1, CXADR, XRCC1, HMGA2, TCEA1, GAREM1, EPB41L2, PHPT1, MARK2, SPRED2, CAPG, HNRNPR, DNMT1, C1orf52, KRT77, TRIM28, RCC1, FLNB, INCENP, PGRMC1, HNRNPL, GSK3B, NPM1, MYO1E, NOP58, MAPK3, EIF4G1, YAP1, SHC1, ARL6IP4, RPL30, SIGIRR, DHX36, DDX39B, BAZ1B, ITGA3, NHERF1, LSR, FIP1L1, MATR3, MAP4, ARHGAP32, PITHD1, TBCB, PTPRA, PHLDB2, PRPF31, TPX2, ZRANB2, PAICS, AHSG, BAG3, CMBL, PRKD2, PAXX, SHROOM3, ZNF44, HBS1L, ACLY, MARCKSL1, PRKAR1A, KAZN, IRF2BPL, CALM1, TCOF1, DCAF8, G3BP2, TOP1, ANKS1A, PSIP1, MST1R, EIF4B, SLC16A1, ELMO2, HNRNPA1, MET, XRCC6, MYBBP1A, MINK1, DSP, KIRREL1, HNRNPA2B1, ARHGAP5, FXR1, JPT1, G6PD, PALLD, CANX, MPZL1, GIT1, DDX3Y, EIF4H, HNRNPA3, U2AF2, SEC61B, SF3A3, PAG1, ANTXR2, RBM17, TYK2, H4C1, DOK1, HNRNPD, WASL, VASP, RPSA2, PHAX, RAD23B, MAGI1, CAP1, RBM39, ITGB1, DDR1, MAPT, LRWD1, AP3D1, CAV1, UNC5D, MYH9, KIAA1217, ARHGEF10L, TXLNA, FYN, EGFR, DUT, UBAP2L, HDGF, COPB2, HIPK3, CDK5, FER, TUBB6, S100A14, MARCKS, CHAMP1, TFRC, SUGT1, ARHGAP17, NHSL1, PDCD4, GOLGA5, TTLL12, PLEC, DDB2, MAPK1, ATP1A1, ARHGAP35, MYH15, DDX17, PTK2, INPPL1, TLE3, ERRFI1, LIMA1, BCR, ABI1, SRRM1, ARHGDIA, ENO1, SRSF9, ITGB4, SON, RAVER1, ADAM9, ARHGAP12, DNAJB4, TNK2, SNIP1, USP25, ELAVL1, PLEKHA6, PDLIM5, PXN, UBA1, NUP98, PLEKHA5, ADCY6
